Source: Rummagene, which extracts columns of genes from supplementary tables. Genes are given as human symbols even where the study used another organism, and not in the table's order.

Genes (10): LMOD2 CUX1 LRRTM4 ZNF234 HAPLN4 NDUFA13 ASB15 WASL RWDD4 CILP2
Column: v1.xml-Table_3b-Gene

Paper: PMC5068552
